Paper: PMC11084784
Source: Rummagene, which extracts columns of genes from supplementary tables. Genes are given as human symbols even where the study used another organism, and not in the table's order.

Column: jcm-13-02724.nxml-Table_3-Variable
Genes (10): GSS ICAM1 IFNG IL10 IL1A IL1RN IL6 SIRT1 SIRT3 SOD2
